Paper: PMC8996071
Source: Rummagene, which extracts columns of genes from supplementary tables. Genes are given as human symbols even where the study used another organism, and not in the table's order.

Column: Table_2.docx-0-Gene
Caption: pVAAST multiline linkage and correlation analysis, and Exomiser. The screening results are shown in **Supplementary Table 2**  Click here for additional data file
Genes (7): TTN DNAH8 PRKDC MUC16 ZFHX3 CDC27 IGSF3
